Gene lists read by software from the paper's tables and supplementary files (Rummagene). Names were converted to human gene symbols, whatever the organism studied; row order is not kept.

Genes (366): AARS1, ABRAXAS2, ACO2, ACTN1, ACVR1, ADAM19, ADAMTS5, ADAMTS7, ADARB1, ADIPOR1, ADPGK, AFF1, AGAP4, AGFG1, AGR2, AKT3, ALDH1A3, AMD1, ANKRA2, ANPEP, ANXA2, AP2S1, ARFGAP2, ARHGAP21, ARHGAP24, ARHGEF10, ARHGEF11, ARHGEF3, ARID1A, ARIH1, ARPP19, ARRB2, ARRDC4, ASB13, ASPN, ATG9A, ATP13A2, ATP1B1, ATP2A2, ATP5F1E, ATP6AP2, ATP6V1B2, BACE2, BCAT2, BCL9, BNIP3L, BRI3, BSDC1, BTG1, BTG3, BZW1, C1orf21, CACNA2D3, CALD1, CALM3, CAMSAP2, CAPN2, CBFB, CBLB, CC2D1A, CCDC28A, CCKBR, CD4, CDK11A, CDK18, CDKN1C, CERS5, CGGBP1, CHMP2B, CHN2, CHPF, CHRNE, CIC, CLDN1, CLIP2, CNR1, CNTNAP4, COL1A1, COL1A2, COXFA4, CPD, CPSF6, CRKL, CSF1R, CSGALNACT2, CSK, CSMD3, CSNK1A1, CTNND1, CTNS, CXCL12, CXXC5, CYTH1, CYTH2, DAG1, DBNDD2, DCBLD2, DCUN1D4, DDX5, DERPC, DLG4, DLGAP2, DLST, DMD, DOCK11, DPF2, DTX2, DYRK1A, ECE2, EFNA1, EIF5, EMC4, EMILIN3, ERBIN, EVA1C, EZH2, FAAP100, FANCF, FAR1, FBLN2, FBXL3, FGF7, FLNC, FLOT2, FLRT2, FRMD6, FYCO1, FYTTD1, GABPB2, GALT, GAP43, GDI1, GGA1, GIGYF2, GNB1, GOLGA7, GPHN, GSE1, GTF2B, GTF2H1, GTF2H3, HDAC2, HDLBP, HERPUD1, HMGA2, HMGB1, HNF1B, HNRNPA1, HNRNPAB, HOXB5, HSPA5, IFI30, INA, JUNB, KANK1, KANSL1, KBTBD2, KCNH2, KDM2B, KLHDC9, KLRG1, KMT5A, KMT5C, KPNA2, KPNA3, KPNB1, KRT81, LACTB, LCP1, LENG8, LGALS3, LIMD2, LIN28A, LRIG1, MAGI2, MAN1A2, MAPK14, MARCKS, MATR3, MB21D2, MCL1, MDFI, MED14, MED25, MET, MOCS1, MOGS, MRGBP, MTM1, MTMR3, MTUS1, MXD4, MYH9, NAGPA, NDST2, NECAB3, NECAP1, NEDD9, NFE2L1, NFIB, NOL9, NPAS2, NPTN, NPTX1, NRBF2, NRGN, NRIP1, NRP1, NRXN1, NUDC, NUP58, NXT2, OGT, OSBPL5, OSBPL6, PALLD, PALMD, PAPOLA, PCBP4, PCDH10, PCDH11X, PDE1B, PDIA3, PER1, PFKM, PHF2, PHF20L1, PHF3, PITX1, PKIA, PLD3, PLEKHM1, PLPPR2, PLXND1, PNN, POLE4, PPARD, PPM1G, PPME1, PPP1CB, PPP3CA, PPP3CB, PRDX5, PRKCE, PTGFRN, PTGR3, RAB15, RAB5C, RAB5IF, RAC1, RARG, RARS1, RBM38, RERE, RFXANK, RHCG, RHOA, RHOC, RICTOR, RNF141, RNF167, RNF40, ROCK2, RPS6KA5, RRBP1, RTN2, RYR3, SBF1, SBF2, SCAMP5, SCARB2, SDC4, SEMA5A, SGSM2, SGTB, SH2B3, SH3BGRL3, SH3BP5L, SHISA5, SIRT1, SLC10A3, SLC1A1, SLC22A23, SLC25A5, SLC29A3, SLC35A4, SLC37A2, SLC39A13, SLC40A1, SLC6A4, SLC71A1, SLC7A1, SLC9A2, SMAD7, SMARCAD1, SNCB, SNX15, SNX17, SNX4, SRPRA, ST3GAL3, STC1, STIMATE, STK35, STK40, STRN4, SUCLA2, TAB2, TACC2, TAPT1, TBC1D22B, TCEA1, TCERG1, TDG, TENT2, TGFA, TGFBR1, TGOLN2, THOC5, TIMM10B, TLCD3A, TLNRD1, TMEM108, TMEM135, TMEM25, TMEM260, TMEM33, TMEM43, TNKS2, TOGARAM1, TP63, TRIOBP, TRIP10, TSKU, TSPAN7, TUG1, UBA1, UBE2I, UBE2Z, UBQLN2, UCHL3, USP32, USP6, USP9X, VASN, VCP, VCPKMT, VDAC2, VEZT, VIM, VLDLR, WASF1, WDR77, WDR81, WNK2, WNT5A, YARS1, YWHAE, ZBED4, ZBTB2, ZCCHC17, ZDHHC21, ZDHHC7, ZFAND5, ZFP91, ZNF384
Column: nar_gkm480_nar-02319-t-2006-File005.xls-feuille_1-Unnamed_1
Caption: [Supplementary Material]

Genes (12): AFF1, DAG1, GOLGA7, KMT5A, KRT81, MATR3, RYR3, SH2D4B, STK40, TMEM260, TOGARAM1, USP9X
Column: gkm480.nxml--miRNA_target
Caption: in human cancer tissues as compared with the control present in the dbSNP database (**Table 3**)  MiRNA-binding SNPs with an aberrant SNP allele frequency in human tumor tissuesGene nameRYR3C14orf101DAG1STK40SETD8AFF1KIAA0423GOLGA7MATR3KRT81SH2D4BUSP9X

Paper: PMC1935019
